Paper: PMC12423113
Source: Rummagene, which extracts columns of genes from supplementary tables. Genes are given as human symbols even where the study used another organism, and not in the table's order.

Column: ECE3-15-e71908.nxml-TABLE_A1-PC_axis
Genes (3): PCSK5, PCSK7, PCSK9
